Paper: PMC4565786
Source: Rummagene, which extracts columns of genes from supplementary tables. Genes are given as human symbols even where the study used another organism, and not in the table's order.

Column: nihms654370.nxml--AutDB_Description
Caption: exact test, OR = 1.59, p-value = 0.0013, with 62 ASD-related genes differentially expressed (**Table 1**)  Many genes reported as deleted in human ASD are downregulated in Ptenm3m4/m3m4 mice at 6-weeks of age. See Supplemental Table 2 for the full list of altered susceptibility genes, their primary references, and differential expression information for the 2-week old cohortGeneCELF6GALNT13ARHGAP15CHRNB3NELL1PCDH15ADCY5AGMODOCK10PTCHD1SYN2CADPS2GPR37GRIK2IL1RAPL1KANK1AHI1CHD2CNTN5CNTNAP2CREBBPCTTNBP2DCXDHCR7DMDFOXG1FOXP1FOXP2HEPACAMLAMC3RELNSLC16A3
Genes (32): ADCY5, AGMO, AHI1, ARHGAP15, CADPS2, CELF6, CHD2, CHRNB3, CNTN5, CNTNAP2, CREBBP, CTTNBP2, DCX, DHCR7, DMD, DOCK10, FOXG1, FOXP1, FOXP2, GALNT13, GPR37, GRIK2, HEPACAM, IL1RAPL1, KANK1, LAMC3, NELL1, PCDH15, PTCHD1, RELN, SLC16A3, SYN2
